Gene lists read by software from the paper's tables and supplementary files (Rummagene). Names were converted to human gene symbols, whatever the organism studied; row order is not kept.

Genes (2005): NUDT5, MCTS1, SUPT16H, PALLD, AGO1, NLE1, SPCS3, PSAPL1, SUPV3L1, ZNFX1, NADK2, ABCF1, SLIRP, TAF15, DMBT1, ADGRG4, CD2AP, DIP2B, OXSR1, SRSF1, DCP2, CKAP4, PON2, SCYL1, APEH, KRT75, SRI, RPN1, ARL1, EIF3M, PCBP2, SF3A2, CLIP2, BCLAF1, CRELD2, NACA, CATSPERD, CRB1, ACACA, CHORDC1, SERPINA12, DBN1, ERAP1, SLC16A3, HSPBP1, EIF1, IDI1, BLVRA, COPG1, UBXN1, PA2G4, KRT71, MYO6, HADHB, NFKB1, KRT19, PSMD12, CSTB, FUBP1, COPE, HNRNPL, ZC3H7B, ACADVL, DDX46, LONP1, STMN1, LSM14A, PSPC1, NME1, GNG12, LGALS7, CYGB, AGFG1, MYO18A, FABP5, EIF3B, PYGL, TECR, OLA1, LCP1, DCP1B, OSTC, ALOXE3, CALB1, CNN2, RCE1, CBX5, POLDIP3, PARP12, CCAR2, DHRS7, BPIFB1, DCXR, H1-3, SMG1, TPI1, KRT16, ESD, SPECC1L, FERMT2, UFL1, SF3B6, PRDX2, CLU, CTSB, MAPRE1, ASAH1, TXN2, SELENOI, EPRS1, RPS21, SCGB2A1, SERPINB2, HCFC1, LMAN2, PRKACA, CHMP4B, PMM2, MTCH2, HSD17B4, CPNE1, CGN, KRT81, WDR77, PGM1, DSG2, APPL1, DNMT1, TOP1, SEC63, UQCRC1, CNN3, LMO7, GRK2, SEC24C, QKI, CASK, GANAB, ALOX12B, SYAP1, NOP58, TRIM71, YWHAG, GYS1, GNB2, MT-ND5, KRT74, TGM2, SNX9, ANXA7, BAG2, YIF1A, H1-0, GRHPR, EIF3I, ACLY, TRAM1, CSE1L, ASCC3, ELAVL1, COG3, PCBP3, NEDD8, EPB41L2, SLC25A10, PIGU, ROCK2, HMGN1, PPP1R12A, CCNK, CPSF7, MSI1, CCDC158, NUP93, DSC1, TPT1, KRT31, ATP5F1C, PLOD1, QPCT, CSRP1, HDLBP, WARS1, SERPINA1, GLOD4, RCN2, GORASP2, RPIA, RPAP3, USP14, TBCB, RPS14, MPST, NIN, ARHGAP1, SORD, EDF1, USP10, RPS17, RRBP1, S100A7, SERPINA9, PSMB1, PSMC2, RPL28, HTT, RBM12, DDX3X, SPRR1B, ATP1B3, RPL38, UBE2K, NIT2, KNG1, AHSA1, CRYZ, MYH9, MCCC2, RPS29, CBX3, IDH3A, ERO1A, MUC5B, LDHB, MED19, SERPINB1, JAGN1, ALDH1A3, ACO2, KLC1, RANGAP1, CALCOCO2, MYH4, GFM1, STOM, EIF3J, GMPS, ACTA1, FIP1L1, NOP56, HP1BP3, DDX50, FNDC3B, MYL6, EIF4A2, COMT, POLDIP2, CLUH, CSNK1A1, RPS23, SLC1A5, PNMA3, HNRNPA0, TREX2, PLAA, CDSN, SOD1, ACP7, PELO, SMG8, EIF2AK2, GSPT1, ATL2, RPL13A, SEC22B, DPP3, FLG2, GRSF1, HSPA5, PARP1, TDRD15, TFG, KNDC1, RPL32, ALDH18A1, NEDD4L, AK2, MBOAT7, NME2, PDLIM7, SMU1, DYNC1LI1, KRT13, PAWR, IST1, CNOT4, SMC1A, PDCD10, ACTR3, TCOF1, SERPINB3, CDK1, RNH1, DNAJC13, DNM1L, SNRPD2, EIF4E, HNRNPDL, WDR35, MIA3, RPL35, RRP12, VIRMA, KRT25, SERBP1, SRSF6, MYBBP1A, KRT34, KNTC1, KRT38, ACTN4, ALYREF, YIPF5, KRT78, TMED5, MBNL1, FXR2, SFPQ, HEXB, TUT7, TOLLIP, PIGR, RBM6, SNW1, RPS24, PDHB, ARPC4, CIP2A, EIF2S2, BOLA3, CPSF3, H1-1, RAB6A, LARP4, PCBP1, SLC25A11, ATP6V1B2, ANXA3, KRT76, BKGD, IGF2R, CFAP73, LACTB2, PTCD3, ARF4, TRMT112, ATP2A2, ACAA2, TMSB10, MRPL40, NCOA5, AZGP1, G6PD, VPS35, PIN1, ECM1, AARSD1, EIF3L, COPZ1, EIF5, CDA, SMS, CNOT9, MGST2, GIGYF1, EPPK1, ARF6, KLHDC8A, ACAA1, UBR4, SLC3A2, AP2A1, AKAP13, NCCRP1, LBR, PPFIA1, PCCB, TUBB4B, SEC24D, KRT79, TRIP4, NUGGC, CTSA, U2SURP, CTSG, GOLT1B, EEF1B2, TOP3B, GLG1, SLC75A1, RDH11, AIG1, PPIB, LHFPL2, TMED7, THOC6, GOT1, PABPC4, GPNMB, CAP2, LETM1, TMEM115, LSM1, DTYMK, TPD52, NSFL1C, MYL11, CYC1, MAGOH, HSP90B1, GNB1, TOM1, TANGO6, LMNB1, COX5B, TMED2, PSAT1, GTPBP1, ACTB, SPATS2L, TCN1, DDX21, NDUFA13, MGST1, MT-CO2, LDHA, VPS36, SASS6, PTPRA, RPL6, RUVBL2, ME1, RBM12B, ALDH1B1, YBX1, FKBP1A, SOAT1, VAPA, CAPZA1, MCM6, ERGIC2, FLII, YLPM1, MCCC1, PHB2, ARHGEF40, DSG1, PSMD14, SRC, CCDC86, DLD, MRPS17, MMS19, APOH, SNX1, VTN, HMGN2, ARPC2, SNRPE, FKBP3, SNRPA1, AP1S1, PHGDH, PRDX6, ADISSP, TTC34, RCC2, HSD17B12, CYB561D2, MPO, NOL11, PYGB, MAP1S, FLNC, CSTF3, ATP6V0D1, KRT84, PGAM4, SAR1A, KRT6C, EIF3K, PDLIM1, SMG5, RPA1, NSDHL, MTREX, ATXN10, WNK1, CTNND1, NPM1, SLC35B2, MYO1B, ERLIN2, PSMD3, PGAM1, UBE2M, ISL1, RPLP2, DYNLL1, TES, PMPCB, EEF1A1, SAFB, SDR9C7, SF3B4, TWNK, AIFM1, SRP14, SUPT5H, HDAC6, CAMSAP3, EEA1, RPL13, SCGB1D2, LSG1, RABGAP1L, PLD3, MYH14, PRRC2C, KIAA1586, CMPK1, EIF3D, SSR4, RRM1, HNRNPC, PRMT5, AKAP8, NCAPH, YIF1B, ACTR2, PPIA, LRPPRC, SERPINA3, CLIP1, LAMA1, GBE1, DHX15, SERPINB12, AP1M1, HNRNPA1L2, SNX5, LGALS3, MLEC, TCP1, SEPTIN9, CORO1A, CAST, RBM3, ARAF, AFG3L2, PCYOX1, RBM4, RSU1, ZNF638, PSMG1, PLBD1, EHD1, PKP2, EML4, XRCC6, ATP5ME, RPL15, NCAPD2, DBNL, CPS1, MYO1E, PLA2G4E, IGF2BP3, ARPC5, ECH1, SEPTIN11, MTAP, STRN3, ILF3, P4HB, TRAP1, CEP131, ACAT1, VCP, MRPL16, TIA1, GSS, UBE2N, ITGAV, VKORC1L1, KHSRP, LY6G6C, CTNNBL1, SFN, RPS27L, DNM2, LTA4H, ATP5MF, RPL37A, HBB, PSMD1, ZC3H7A, SCCPDH, YWHAQ, OTUB1, KRT73, OPRPN, OSBPL11, CST3, SNRPC, SMC4, LCLAT1, COPS3, COX4I1, MAOB, SORBS3, GARS1, SH3GL1, PRPF40A, GBA1, TMEM263, RDX, KRT35, PDCD5, TOMM40, AGPS, TRIM29, ETFA, HINT2, SYMPK, YWHAH, CRKL, RC3H2, PKP1, DDX39B, GLUL, PNN, PPHLN1, PAK2, GDA, API5, NCKAP5L, RPL4, CNBP, TRA2A, S100A2, PREP, ATP6V0A1, SETD3, VCL, ZC3HAV1L, MARF1, NPLOC4, ARG1, ATP5MG, POLR2B, IVL, ABCD3, TUBB3, DYNC1H1, GART, FLNA, TBL3, ANXA5, RPL12, CKMT1A, KRT33A, RNF214, TTLL12, SNRPB, PSMC5, TUBB6, S100A10, CASP14, CLINT1, DDRGK1, TXNDC5, EXOSC10, ALDH1A1, HSPA8, ALDH9A1, VAPB, RANBP1, FAM120A, DIAPH1, NDRG2, KRT5, ASPRV1, PDHA1, PFN1, LMNA, DDX23, DDX6, MYH2, DHX29, SERPINB5, SPRR2A, EIF3F, ACP3, GLO1, EFTUD2, PSMC6, G3BP1, CFL1, EI24, KRT4, PSMA3, ANXA6, KPRP, SRSF2, VARS1, IMPDH2, GIGYF2, EIF4H, ACIN1, SMG7, DDX39A, PPP6C, PRKAR1A, LSM3, ROCK1, OSBPL8, PATL1, CNOT3, LGALSL, ATP6V1E1, PSMB6, EEF1D, FABP1, TPR, CORO1B, NSUN2, FKBP8, U2AF1L4, RDH12, ZNF598, TM9SF1, ACTG1, MYCBP2, KRT40, USP39, INF2, FOCAD, PEBP1, DUSP9, TTR, FAHD1, ST13, TRIM56, RPL7, LSM4, PAFAH1B1, PYCR1, PHB1, FASTKD2, CCT6A, UPF1, EGLN1, PTBP3, GDI1, COPB2, TMEM109, TMED10, TBL2, LARP1, SSRP1, A1CF, EIF4B, BCAS2, TMX2, KRT36, METAP1, FNDC3A, UPF3B, TXLNA, EZR, EWSR1, RAB43, LMAN1, MIF, PTGR1, BTF3, DNAJA3, RPS4X, RBM47, TNPO3, RPL36AL, SLC37A4, PIK3CG, H4C1, TCERG1, CDV3, TOP2A, ACTN3, IDH1, SEMG1, PTPN11, AARS1, PRDX3, MTHFD1L, TNPO1, ELOF1, AP1B1, TUFM, MTDH, H2AC21, VASP, STAM, CERS2, VPS13C, U2AF2, KRT18, SRSF5, COPA, NUP107, AGO2, HNRNPA3, ERP29, PAFAH1B2, TSLIG3B, SOD2, ZG16B, PAK4, MT-ND1, RPS10, IPO7, CTPS1, LAMC1, ARFGAP2, CPNE2, ATP1A1, SGCE, EGFR, SRP68, RPL10A, RAB3GAP1, NFX1, VDAC3, RPS5, RHOA, PFDN2, RBBP7, SLC35E1, ATP6V1H, RPN2, AIMP2, CTSD, HNRNPF, KRT7, SKIC2, TMEM43, RPL23, PRMT3, NDUFA8, RPL8, CCT3, RPS16, MPDU1, PMVK, HUWE1, CARHSP1, SCGB1D1, NAP1L4, H1-10, RBM14, RPL31, HNRNPM, DLAT, CHERP, HLA-A, GM2A, TOMM34, PRKD3, SHMT2, NUP155, KEAP1, CST4, TWF1, APOBEC3F, TMEM39A, GNL3, MOGS, CHCHD3, RBM39, GLS, PRKDC, TST, RPS2, TPP2, CPSF2, TSFM, RPS3A, HEPHL1, ECPAS, DEGS1, PSMB7, RAB2A, FH, EIF4G3, SRSF7, RBMS1, UQCRC2, DDX5, MYH10, AMPD2, NDUFB5, TYMP, APMAP, GOT2, S100A9, COG2, TPD52L2, HSP90AA1, EPHX3, GALK1, RPL3, RAB18, DLST, DTD1, AHCYL1, SEPTIN10, CNOT1, TGM1, CWC15, PSMF1, RPL36A, KRT32, EIF3G, ARPC3, SRRT, TFCP2, MACF1, EBP, XPO1, IMMT, GPI, SUB1, TBK1, SESN2, CFAP99, ZC3H18, TFAM, GCN1, GC, S100A16, RPL17, SART1, RPLP0, HSD17B11, BZW1, SPRR2F, PRRC2A, S100A11, KRT9, RPS6KA3, ETFB, KRT86, SPTLC1, AIMP1, IL36G, RBMXL2, GDPD3, HNMT, BLOC1S2, ANXA4, PABPC1L2A, HYOU1, MAP3K7, LSM14B, ARG2, PSMA2, RNASE7, EIF4ENIF1, PGK1, MSI2, LRRC40, SCAMP3, NAT10, CARM1, RAB21, RPS9, NLRX1, KRT33B, ZC3H15, XRN1, ARHGDIA, SACK1H, BLMH, CALD1, PRP4K, LUC7L2, ANXA11, WDR12, RAB7A, SLC7A5, LDHC, PFKM, APOB, MCM4, PURA, CAP1, SON, DHX57, CYB5R3, DHX16, CIAPIN1, ATP12A, RPS13, CCT8, NAPA, PSMD10, HACL2, FN1, ALDH2, RPLP1, PARK7, BSG, NEU2, STEAP4, TIMM44, ACSL4, EFL1, VPS4A, KRT28, S100A14, NEDD4, ECI1, NPM3, CCT4, SUMO2, RASAL3, CSTA, SEPTIN2, CACYBP, NOP2, SF3A3, RBM26, TJP1, CKM, EDC4, DNAJB1, PSMA5, SNRNP200, EIF1AX, METAP2, PRDX1, CTNNB1, YWHAB, HP, SH3RF3, BPIFA2, RAB1A, TCHH, KRT1, FAF2, ARPC1B, ARHGAP5, TXN, LPP, PSMA4, AARS2, RPL35A, YWHAZ, PARP14, ZNF207, PRPF8, NUP160, CLTC, FEN1, MKI67, UBE2L3, TNS3, WNT1, MAP1B, SERPINB7, PKP3, STAM2, TRMT10C, RO60, RCC1, TUBB, FCGBP, KPNA3, PDAP1, SND1, KRT80, JUP, LIMS1, DDX20, RPS12, ADIPOQ, KRT83, HNRNPU, CCDC47, PTPN23, KRT24, SF3B3, SLC2A1, ATP13A3, LSM2, KPNA6, SEC11A, ATP5F1B, PYCR2, RPS15A, APOD, HNRNPH1, ZCCHC3, COX5A, ANKHD1, ELMOD2, HSPE1, SMC2, FADS2, HNRNPK, PRR4, PRPF6, POF1B, ELP1, KARS1, VKORC1, CST6, CDK2, PTGES3, TMEM205, YARS2, RPS25, RAC1, TDRD3, MAT2A, SPATS2, PFDN1, SERPINH1, GOLGB1, DAD1, PHOX2B, AGMAT, GBF1, SPTAN1, SELENBP1, CNPY2, MAL2, RTRAF, SART3, KLK7, RBM8A, GOLGA4, SCD, LRCH3, PPA1, KRT3, CANX, PPIH, SARNP, ASNS, PTPN1, AIP, DKC1, SEMG2, ANXA2, EIF4A3, POTEE, DDOST, RPS7, ATG3, SLC39A14, SLTM, EIF2S3, AGMO, DNAJA2, CTSV, KIF5C, MTTP, PUM2, PABPN1, CYCS, FAU, TF, SLC16A1, CST1, DHX30, UGDH, TUBA4A, PREB, EVX2, SAFB2, KRT85, LARS1, ABHD10, DERL1, TBCA, FGA, MARS1, NNT, HSPD1, CORO7, GIPC1, NUFIP2, NUP214, KIF1C, CNDP2, PSMA1, HSPH1, ZW10, PDIA3, C1QBP, LACRT, FBL, BZW2, SNRPD3, NPEPPS, TRIM26, MAP4, KPLCE, CDC5L, NIPSNAP1, SSB, LARP4B, SDR16C5, CSDE1, DDX42, SNX2, FXR1, ENO1, GSTP1, CPOX, VPS26A, RTCB, ERC1, KDM2A, NCKAP1, LSM6, PIK3R4, KRT77, IDH2, URB1, ATAD3A, PCMT1, USP9X, ACSL3, SCGB2A2, ENAH, CAT, PMPCA, RPL11, PIP, AFAP1L1, PSMA7, CKAP5, HAT1, UBQLN1, IQGAP1, PSMD8, AHCYL2, TMED9, THOC2, VBP1, ENO3, DSTN, MT-ND4, NCEH1, SMG6, AKAP8L, ALDH7A1, SNRPB2, HNRNPR, SSBP1, UMPS, ARHGAP35, FUBP3, HDGF, CAPN1, SARS1, TXNDC17, ATL3, CAND1, UACA, EIF3A, DNAJB11, PITPNB, RPS3, NAMPT, PAIP1, PRMT1, LCN1, CREG1, IARS1, ATXN2L, OAS3, PLEKHA5, HAL, SRPRA, C1orf122, AMY1A, FKBP11, VIL1, GGCT, SPCS2, DCD, TMEM167A, PLEC, SCFD1, AFDN, EEF2, AHCY, SHMT1, VTA1, EIF4G1, STIP1, CPA4, USO1, SYNCRIP, MATR3, HMGB2, CKAP2, C3, AKAP1, TSLIG3A, HM13, GLRX3, PURB, BPNT1, HSPA4L, DCTN1, RFT1, DDB1, HBS1L, PSAP, RAB13, DNAJA1, ACTR1A, WDR1, DTX3L, EEF1E1, AP3B1, CAMK2D, MAGEB2, PICALM, PDXDC1, HLA-DRA, DSC3, KPNA2, SERPINB4, G3BP2, DDX1, EDC3, TM9SF3, PEG10, NDUFA11, ARHGEF2, SLC25A6, ATXN2, COL6A3, ZNF326, NUCB2, ACOT7, HMOX1, ATP2B1, SNTB1, ANP32E, PRPF38A, KRT39, UCHL1, RPL27, PSMC1, S100A8, UBE2V1, YTHDF2, DIS3, AP3D1, LSM7, ACSF2, SLC25A3, SRRM2, NQO1, CS, KIF2C, ABCF2, ARHGEF1, RNPS1, MEX3A, STAU2, OSBP, KLK10, HELZ2, DHX9, PSMD6, LORICRIN, PPP1CB, PRDX5, STAT1, ARPC1A, AK1, GRPEL1, KIF2A, COPB1, AHSG, RAB32, RAN, RAB8B, PHLDB2, AKR1C1, STX7, PSMB2, RPS28, FGB, TLN2, AAAS, HACD3, PUF60, KRT6B, TCAF1, PDCD6IP, PSMC4, RRM2, B2M, CCNB1, CLIC1, SSR1, NONO, TRIM25, GFPT1, HACD2, IQGAP2, IARS2, PRKAR2A, RTN4, SBSN, HSD17B10, A2M, H1-4, CAPN7, TMEM33, UAP1L1, NARS1, RBM25, PGD, PUM1, HSP90AB1, CRABP2, RPL9, SRSF9, RPS19, ANKRD28, PZP, SRSF11, CMAS, TXLNG, CDK5RAP3, TM9SF2, BPIFA1, NAP1L1, DMRT1, LASP1, IMPA1, RPS8, DHH, SAP18, PDCD11, PRPH, HSPA4, PRDX4, RPS18, CAGE1, BCAP31, CCS, LIN28B, HPX, S100P, DARS1, FDFT1, SEC23B, CAPRIN1, LIN7C, LRRC59, PARP9, PSMB5, EIF4G2, DHCR7, UBXN4, TMX1, NUMA1, IGF2BP1, NFXL1, RBMX, TUBAL3, YTHDC2, SMN1, LNPK, RPL18A, TM9SF4, CSK, USP5, EIF3H, SEH1L, CALML3, CDH2, XRN2, MADD, IPO4, DHX36, SUCLA2, KRT82, XYLB, ALKBH8, ATP5PO, DBI, UTRN, YTHDF1, TPM4, COASY, PSMA6, FKBP4, CROCC2, SRPRB, CLTA, ALAD, ISOC1, DNAJC7, RPS26, RANBP2, SEC31A, FBLL1, FDPS, DERPC, ACTN2, HRNR, SKIC3, LSM5, NOLC1, CAPZA2, EXOC1, DOCK7, PTDSS1, HELZ, NOB1, AGR2, WBP11, QARS1, PDIA4, RAB10, MYDGF, NUP133, NUP210, HADHA, ASPH, SF1, ACTN1, HARS1, DYNC1I2, NRAP, PRKRA, ALOX15B, CDHR3, SEC16A, FGG, YTHDF3, MACROH2A1, SHTN1, JCHAIN, RAB24, AP1G1, VDAC1, STOML2, UBA1, PRPS1, DRG1, KRT15, TRIP10, TMEM214, CTSH, KIF13B, M6PR, MOV10, FLNB, GGH, HNRNPD, NDC1, RACK1, SMC3, DERL2, ESYT1, SPRR2D, HMGCS1, TGM3, CDC42, ZC3HAV1, HNRNPH3, CCT2, TKT, CENPV, PKM, DPYSL2, POR, GK, SACM1L, CNOT2, CENPE, DCTN2, SLC25A13, OSBPL9, NBAS, SNRPA, ANXA1, MDH2, BRPF1, NMT1, TALDO1, RARS1, PIR, MED14, SNRPF, CCDC124, CELF1, MVK, SQSTM1, PLCG1, EPS15L1, AKR1A1, ELP3, HSPB1, NCAPG, ABCE1, HNRNPA2B1, NUCLEOLIN, MT-ATP6, NDUFS3, RPL23A, GTF2I, TUBB8B, GSN, PLS3, RSL1D1, SF3A1, ACAD9, CTPS2, LRRC47, APRT, CSPP1, TMPPE, CLASP2, DSP, EMG1, CPNE3, LCN2, KPNB1, ALDH3A2, FASTKD4, DDX17, FLG, TXNRD1, YWHAE, ACOT9, EXOC8, RAB5C, SPTBN1, FADS1, NUP35, ADSL, TUBB2A, TUBA1C, HSPA9, G6PC3, ERH, TAGLN2, AKR1C3, PSMD5, SRSF3, KIF21A, RPSA, EVPL, TPRG1, FSCN1, EXOSC3, ZMPSTE24, FARSA, GNL1, GAPVD1, CORO1C, POM121L2, SUCLG1, PC, CTNNA1, ARCN1, CRMP1, CARS1, H2BC18, SNU13, RPL18, RPS11, RPL22, RPL14, SRSF10, CBR1, PSMD13, PUS1, PRRC2B, HIGD1A, DEK, RPL10, LAMB4, APEX1, CCT7, SEPTIN7, TOP3A, ZYX, IGF2BP2, RPL19, HBA1, ALDOA, PDLIM5, ELOVL1, NUBPL, LUC7L, UPF2, AKR1C2, GSR, ACOX1, SF3B1, ALB, RPL21, GEMIN4, RUVBL1, TPP1, VWA8, TIAL1, SMARCC1, SLC67A1, TRIM28, STT3A, PLA2G4B, UFM1, SRRM1, GSTO1, DECR1, CNOT12, GAPDH, EIF2A, AHNAK, KRT10, HNRNPH2, PNP, SPTBN2, FMR1, MCM7, PPP1CC, PPP2R1A, CSTF1, VDAC2, NASP, PRPF3, TIMM13, EIF4A1, ECHS1, PRPF19, SNRPD1, LYZ, STT3B, CIT, GEMIN5, RHBDD2, KIF5B, RPS27A, LAP3, HNRNPAB, SF3B2, DDAH1, MCM2, NPC2, ACADM, PDIA6, MYH6, SSR3, PSMD2, PAICS, SEC24A, MANF, ATP5PB, HINT1, LSM12, EIF5A, YARS1, SEC13, RPL5, RALY, ACADSB, SYPL1, EEF1G, VAC14, KRT17, OTUD4, SKIC8, HSPA6, PACSIN2, ACAT2, COL1A2, RAB14, RAB8A, PTBP1, PRSS1, STRAP, TMEM165, SAMM50, KRT23, NHERF1, COL1A1, TMEM147, HECTD1, USP24, PIK3R2, EIF2S1, CPSF6, ATIC, HNRNPUL1, LTF, CKB, CDC37, TPM3, COX7A2, PRXL2A, ADAR, RAB1B, RAD50, CYP51A1, PCCA, LAMP1, VAT1, IMPA2, MAPK1, RPL29, LUC7L3, PSMC3, CSTF2, STS, KRT14, PDE4DIP, GPD2, SUGT1, FARSB, CCT5, RBBP4, ACSS3, TJP2, DDX47, RPS15, SUGP2, SURF4, GSDMA, BUB3, PPP1CA, SFXN1, KRT72, YOD1, PABPC1, TLN1, EIF5B, RPS27, GLUD1, NDUFV2, PNPT1, GDI2, KRT8, H1-2, PFKL, HNRNPUL2, H3C1, UNC45A, MDH1, NIBAN2, CTSC, TAX1BP1, THRAP3, AP2B1, KRT2, ADD1, EIF3E, NUDC, TMED4, MAST4, DYNLRB1, DOCK4, GMFB, PCM1, IL36RN, PCNA, RPL24, KTN1, LPCAT3, DUSP3, POM121, HMGB1, EIF6, STAU1, EBNA1BP2, ILF2, IDE, NUTF2, ADSS2, TPM2, DHCR24, RPL26, HDAC2, ACP1, TMPO, KRT6A, RPL30, C8orf33, ERP44, CAD, TRA2B, NSF, UBAP2L, CP, PPIG, NUDT21, VPS4B, XRCC5, TTF2, FUS, NDUFS1, AGL, HGS, RPS6, EPS8L2, SLC25A5, PRSS3, SEC61B, TXNL1, SHFL, TARDBP, PDPR, DCP1A, MAP3K20, OAT, RPS20, NUP205, PQBP1, KRT27, GLB1, RAB3B, TMEM106B, FASN, PKN2, PLIN2, LYPLA1, MKRN2, ADH5, TGM5, PPFIA4, KLC2, CDH16, MTHFD1, PSMB4, CALR, CIRBP, MCM5, PCK2, ELOVL5, SRP9, CLPX, UQCR10, YBX3, NEK9, MTPN, TFRC, CTTN, IPO5, DUSP14, PDCD6, PPIF, RPL7A, SEC23A, SNRNP70, KHDRBS1, RHOC, UBAP2, MYH1, MCM3, PSMB3, CALML5, LRRC15, RPL27A, A2ML1, TRUB1, PSMD11, ATP13A1, ETF1, HMGA1, ATP5F1A, HNRNPA1, AP3M1, CAPZB, CRYAB, WTAP, TOPBP1, DAZAP1, MSMO1, SEC61A1, ACTC1, NHLRC2, SRP72, EIF2B4, APOA1, HSDL2, NCBP1, EIF3C, ATP6V1A, PPIL3, SLPI, H1-5
Column: pr3c00506_si_003.xlsx-S_RNA_vs_Scr_24H-Gene

Genes (2006): RPL10A, KRT3, RTCB, CCNB1, DLST, TFRC, PALLD, LNPK, PRPF38A, KRT35, RPS25, FXR2, RRM2, YTHDC2, TAF15, SPTBN2, SPTLC1, YARS1, CSTB, DNMT1, LDHB, EIF2B4, CAPRIN1, PLAA, CKAP2, MSI2, GDI1, LRRFIP1, PRPF19, EDC4, EIF3G, RAB3B, GOT1, AP3B1, ACSL3, PGAM1, DDX21, NUBPL, GLRX3, CAPN1, FIP1L1, POLDIP2, ARPC4, SLC25A11, PC, NPLOC4, PRSS1, GANAB, FUBP3, EDC3, IPO5, SNRNP70, EEA1, SCD, TXLNG, RBM3, PSMB4, UBAP2, CAPZA2, SRSF9, EGFR, AGO1, PCYOX1, MSMO1, UGDH, ANXA6, PPP1R12A, COPB2, TLN2, LSM4, SPRR2D, HELZ, FASTKD4, TTC34, LGALSL, COL1A2, SORD, RPS4X, KRT84, ERGIC2, HINT2, AZGP1, TECR, SNRPC, DBI, ACSL4, IGF2BP3, PMPCB, PABPC4, KLK10, CSNK1A1, DHRS7, EIF2S1, SACK1H, NUDT21, HSPB1, NCAPH, TMEM165, KRT40, MEX3A, FKBP3, DSTN, EEF1B2, NPM1, HP1BP3, GEMIN4, ACTA1, GAPDH, ESYT1, EPRS1, ARFGAP2, TUT4, ISOC1, BCAS2, SCGB2A2, CSDE1, VPS4A, MCM4, PTBP1, CBX3, GOLT1B, KIF2A, ATXN10, HDGF, TFG, AGFG1, VIRMA, CKAP5, STEAP4, TMEM147, DDRGK1, AGMO, COMT, CHCHD3, FASTKD2, DHCR7, GDPD3, MCCC1, LCP1, BAG2, RPL7, DCD, ACADSB, ALYREF, CRB1, RAB8A, SRPRA, SLC25A6, RPSA, SEMG2, ABCE1, EZR, TPM4, SNRPB, MT-CO2, RAB18, ANXA5, PHB2, RPS19, RC3H2, RPS13, GGH, PIGU, KRT19, CTSB, CS, OSTC, RBMX, RANBP1, RDX, HNRNPH1, VCL, APMAP, ALB, VAPA, CRKL, SAFB2, TM9SF2, CPSF3, SOD1, TWF1, ARHGEF40, RCN2, CAND1, USP5, PSAPL1, RNPS1, CDC42, TRMT112, LAMB4, YIF1B, KIF13B, SH3RF3, HIGD1A, DYNLT1, PSMA2, ATP5F1B, LMO7, ANXA3, FCGBP, LASP1, NDUFB5, SRSF11, COPS3, NCKAP5L, MKRN2, NOP2, PCM1, KIF21A, MAGOH, SEC13, TF, SLC37A4, RUVBL2, EEF1D, GIGYF1, RHBDD2, MAP3K20, FEN1, PFDN1, KRT14, GYS1, TUBB2A, NUP214, ETFA, STRN3, SKIC2, RAB1B, PTGES3, HSD17B11, ACOT9, MT-ATP6, CPNE3, ETFB, TMEM39A, ELMOD2, SPECC1L, TMEM263, HNRNPC, DUSP9, PFKM, AP1G1, PKM, CTTN, KARS1, SF3B3, SF3B4, KRT85, YWHAE, RBM39, RANBP2, TOP3A, CPNE2, M6PR, ATP1A1, PRRC2C, RAB1A, SPCS2, SNRPD1, RPL28, PAIP1, RPN2, ZNF326, UBE2K, RPL31, FNDC3B, PZP, TGM1, RPS3A, MYBBP1A, DYNC1LI1, DARS1, PRPF40A, PRDX2, CCAR2, SEC22B, H1-0, PA2G4, PDCD11, OSBP, MTTP, CSRP1, LSM3, AKAP8L, NUP133, DSG2, PPHLN1, SRSF10, EIF3F, ENAH, RPL9, MAP3K7, NDUFV2, SRP68, LMAN2, AFAP1L1, TUT7, LSM5, PTBP3, SEPTIN2, RRBP1, LAP3, KRT39, MAP1S, TXNL1, TFCP2, DHCR24, PAICS, ALDH2, PPP6C, MYDGF, H3C1, YBX3, RPL3, SPRR2G, SND1, LARP1, PNMA3, SUGT1, PIK3CG, VDAC3, RPL18A, KTN1, PHB1, SMG7, RPL15, HADHA, PRKD3, FAM120A, ARHGAP35, DTD1, TWNK, ZC3HAV1L, GTPBP1, CP, TUBAL3, POR, ANXA7, ALDOA, WNT1, RPN1, ATP5PB, RPS3, AHCYL2, PSMG1, PARP14, PHPT1, PDLIM7, EPHX3, DDX20, OPRPN, SPATS2, LIMS1, DSP, SARNP, VTN, ATL3, CAPN7, PLA2G4B, HNRNPA2B1, PPP1CB, GLB1, NACA, MCCC2, NHLRC2, SLC25A13, MYH10, UFL1, NSFL1C, MAL2, PDIA6, PSMB7, SNRPA1, UBR4, RPL6, FLNA, CSE1L, SAP18, DRG1, DBN1, NOB1, BOLA2, CAGE1, CAMK2D, PLS3, NUP35, ATP1B3, KRT17, CKB, AGMAT, EIF3K, NUTF2, HSPE1, GSN, NUFIP2, NUP205, DCXR, MRPL40, PSMA6, ALDH1B1, MRPL16, CTPS2, RPL37A, TPI1, PSPC1, DHX36, SAR1A, TIMM44, EPPK1, DDX39A, CPSF7, MBOAT7, ACTN3, BLVRA, DYNC1I2, LPCAT3, RPLP0, GGCT, SLC39A14, AGL, PTPN11, HNRNPA1, ACOX1, PCCA, HNRNPA0, SLC2A1, KRT28, PCK2, ROCK1, EGLN1, ECH1, PLOD1, RPL23, ATP6V1B2, ACTR1A, PIP, GDI2, SERPINB1, RAB6A, RAB43, MAPRE1, RBMS1, RPL11, COPG1, CRYZ, H1-10, MYL11, CCT7, RBM12B, NDUFA13, DHX30, TXLNA, UBXN1, FAF2, GDA, ARF6, SERPINB4, NLE1, PRKACA, VBP1, CTSA, SRSF1, SKIC8, LGALS7, DERL2, PSMA7, IDH3A, TRIM25, PSMC1, NPM3, TRIM56, SMC2, SLC7A5, USP39, DDX39B, ARF4, MED14, S100P, ANKRD28, CDH2, RASAL3, MYL6, DEGS1, NDUFS1, EEF1E1, PABPN1, TMEM205, DTYMK, YOD1, MOGS, EIF5B, DPYSL2, RPL29, PFDN2, CHMP4B, KRT6B, PDLIM1, LARP4B, RSU1, CBR1, H4C1, CORO7, PPP1CC, NLRX1, CKMT1A, SMG1, DLAT, CASP14, HSPBP1, H1-4, EVPL, ARFGAP1, FXR1, COG2, RPL19, HNRNPR, ACSS3, STS, PKP1, TMEM214, UFM1, PDHA1, SNX1, PCNA, COPB1, PSMC2, PRRC2B, RPS5, HSPD1, MTHFD1L, TNPO3, KRT81, RPS16, ACAA1, SEC11A, TRIM28, KRT72, RBM25, G6PC3, HSPH1, SHROOM4, RBM12, PRDX6, LSM2, SPRR2A, ADGRG4, ACOT7, MAPK1, PSMD8, RPL35A, NHERF1, TBCB, HSD17B10, SERPINB3, GLS, CD2AP, EEF1A1, U2AF2, ACAT2, EIF4G1, THOC6, NEU2, SLC25A10, PLEC, CHORDC1, BRPF1, GOT2, WDR1, SF3A3, PRKAR1A, UBE2N, TRIM26, GM2A, SERPINA3, FADS1, POM121L2, AMY1A, CLTC, OXSR1, UTRN, ST13, GNL3, PURA, ACO2, EIF2S3, H1-2, ATP2A2, KRT6C, SERPINA9, ERAP1, FDPS, HSPA4, TALDO1, DUSP3, EI24, SNTB1, EIF4B, IMMT, RPS15, BUB3, HSD17B12, ATP5ME, NNT, FH, SEC16A, DDX5, WBP11, RPL36AL, SRC, RPS6, S100A2, RPL17, RBMXL2, KRT9, GRWD1, XRCC6, IARS2, LY6G6C, RPS2, ECI1, LRRC15, MAST4, DDX1, LARP4, HNRNPAB, GOLGA4, GLOD4, JAGN1, RPL10, NME2, NDUFA11, ENO3, MYH9, AIMP1, XYLB, TRAM1, CCT6A, ADSL, TMED4, PSMD12, NIBAN2, UQCRC2, MARF1, ERC1, SMARCC1, GPD2, SLC25A3, H2BC18, EIF6, PRPH, GIPC1, CIT, UBE2L3, SRP72, CROCC2, YARS2, DYNLL1, RPL18, TOLLIP, PPIF, SRRT, WTAP, TCP1, GSS, GNB2, CAP2, SPATS2L, G3BP1, TCAF1, ACTB, EVX2, KHSRP, HBB, EIF3I, ERP44, NEK9, UBAP2L, CBX5, HPX, GBA1, PCCB, PYCR1, LRCH3, ARHGAP5, ALDH3A2, GFPT1, HTT, DHX16, PRMT5, COL1A1, ALDH9A1, PGK1, GNL1, SNRPA, STAU2, CALR, MED19, EHD1, GEMIN5, STOM, HADHB, HSD17B4, SMN1, FN1, PYGB, GMPS, EXOSC3, TST, PAFAH1B1, RCC2, PDCD5, DDX46, SNRNP200, SELENBP1, IMPA2, PRXL2A, CDK5RAP3, HAT1, DAZAP1, YLPM1, RAB3D, SHMT1, STAM, LACRT, AIFM1, HNRNPM, CLU, ALOXE3, PREP, AKAP1, CYP51A1, RPS27A, MYH14, EEF1G, HNRNPUL2, ADD1, CNOT3, EIF3C, APEX1, LUC7L, MPST, RPL21, CRABP2, EIF4G2, PHGDH, PGM1, PCBP1, BZW2, NOP58, RPL5, PSAT1, ARL1, KRT31, HINT1, TUFM, ARHGAP1, PMPCA, IGF2R, OLA1, MTHFD1, CTNND1, S100A11, SH3GL1, CYB561D2, PHLDB2, SPTBN1, ROCK2, SQSTM1, SCYL1, NCOA5, ME1, SON, IARS1, SEC24A, RPS15A, CANX, SEC31A, VARS1, KRT79, TM9SF4, LRRC47, ACTG1, TPD52L2, CAPZA1, IGF2BP2, AP3M1, RPL13A, UMPS, MTPN, KNTC1, DDX3X, YIF1A, LMNB1, TPD52, DDB1, FDFT1, ILF3, AIG1, ELOVL5, TGM3, ABCF2, PPIG, PRKAR2A, TNPO1, NOLC1, RAB24, RPS9, BPIFA2, RPL22, ECHS1, DSC1, CRISP3, PSMA3, WDR12, SRRM2, CRYAB, CNN3, TAX1BP1, PUM2, AHCY, CHERP, SEC24D, EPS8L2, RPL12, XPO1, LRPPRC, FSCN1, ACAD9, PRDX4, CST4, YTHDF2, UBE2O, DYNC1H1, SF3A1, GK, PSMC3, RPS18, ARHGDIA, HSPA8, CTSG, NME1, HDLBP, SSR3, DAD1, CREG1, EIF4A3, BPIFB2, SSRP1, EPB41L2, FLNC, AKR1A1, LARS1, CNOT1, DNAJB11, NDRG2, ACAT1, RPL7A, AGPS, CAPZB, UBXN4, COG3, SMG8, SLTM, CDC5L, ACP1, ZMPSTE24, HMGB2, STRAP, KRT24, NUP210, LMNA, FLII, DECR1, SF3B6, MTDH, BRIX1, ALKBH8, SRI, PATL1, SNRPF, ZNF638, MRPS17, SNRPD2, ACAA2, EMG1, USP24, DCTN1, MAP1B, SSBP1, CAP1, EIF1AX, CCDC124, CYC1, SGCE, SSB, MYO6, ZNFX1, ATXN2, DTX3L, PSMA5, C1QBP, SLC35B2, MUC5B, RPL14, YWHAG, SUCLG1, RAB14, VDAC1, MBNL1, NUP107, TXNDC17, IMPDH2, PPA1, TUBB3, RBM14, NFXL1, TGM2, FBLL1, DPP3, RPS20, IL36RN, SEC61B, INPP1, H1-5, HNRNPF, PDAP1, EIF2AK2, SMC3, HGS, CTNNA1, PACSIN2, LSM6, AARS1, AAMP, FGG, TOPBP1, NIN, KRT1, TBL2, ANXA1, ECPAS, TPP2, MYH2, RPL26, HECTD1, RBM47, UAP1L1, SEC14L1, CYB5R3, PKN2, QARS1, SSR4, CPOX, SLC1A5, ATL2, SEPTIN10, PYGL, HARS1, CTSC, CST1, HNRNPH3, EEF2, SEC61A1, MYH6, HSP90B1, PRDX3, EWSR1, LONP1, TIAL1, SEPTIN7, TREX2, AKR1C3, ETF1, CRELD2, PIGR, TXN2, NCCRP1, UBE2M, CLPX, NAPA, TM9SF1, HACD2, MT-ND1, SEC23A, NCKAP1, PON2, RO60, PRPF3, DSG1, DMBT1, PICALM, PSMB3, AFDN, CLIC1, LAMP1, HMGB1, S100A10, RPAP3, CDV3, MAGEB2, ARF5, STOML2, KRT83, KRT6A, RPS7, CARM1, CNDP2, NDUFS3, ELOVL1, ACTN1, MTREX, TUBA1C, SFXN1, ADAR, PPIA, ZC3H7B, UBQLN1, SRP14, CDK1, VCP, PSMD10, RPL23A, TBCA, EDF1, UPF1, PRKRA, PGAM4, KRT77, CTSV, CCT2, BPNT1, SCFD1, CPA4, PDCD6IP, MCM7, RPS23, NCAPD2, KRT8, LTF, TMED10, CAMSAP3, PPIL3, CSTF3, NONO, EFTUD2, COPZ1, DNAJA1, PNN, SELENOI, CLINT1, GLUL, DDOST, MIF, ACSF2, EIF3E, TPT1, NUP160, CERS2, MYO1B, EIF3D, PSAP, GBE1, SMS, TSLIG3A, TBK1, JCHAIN, SNX5, GNG12, LPP, GLUD1, HUWE1, LSM7, GRHPR, NADK2, CCDC47, SETD3, MARS1, SNRPE, MOV10, TBL3, CCT3, POF1B, PPIH, VAT1, ZCCHC3, DDX23, GFM1, GIGYF2, DHH, TRANK1, TOMM40, AMPD2, GSR, CCT5, XRCC5, AKR1C2, PAK4, PTGR1, RRM1, LSG1, PDLIM5, CLIP2, KRT2, TFAM, VASP, LDHA, GALK1, CARHSP1, DDX42, ATG3, SASS6, RAB7A, DDX17, MIA3, DNM2, IDH1, STAU1, KRT23, OTUB1, SCGB1D2, ERP29, PIN1, EPS15L1, GPI, KRT4, AP1B1, PRPF8, NFKB1, QKI, CNOT9, DHX9, YTHDF3, DCTN2, LSM12, ACTR2, EIF3J, HP, CTNNB1, KRT73, GSTO1, SOAT1, S100A9, BTF3, TRIM71, FKBP1A, SNX9, CCS, NCBP1, ERO1A, TJP2, CALD1, COX7A2, HNRNPDL, AIP, DERPC, IMPA1, MCM2, SMC1A, CST3, DNAJB1, SAMM50, BZW1, RPS14, FADS2, SCGB1D1, PPFIBP2, METAP1, VKORC1, IVL, SURF4, CDHR3, DMRT1, HACL2, ACTC1, FARSB, CYCS, ATP5MG, BLMH, TUBA4A, KRT38, SEC23B, ACADM, RPL8, NEDD8, SYNCRIP, CAD, OSBPL11, DCP1A, PTDSS1, CATSPERD, CYGB, NUCLEOLIN, TRAP1, EBNA1BP2, SHMT2, ZG16B, SART1, CLIP1, WDR35, RACK1, VTA1, CDH16, PRPS1, DOCK7, PUF60, PKP3, GC, SESN2, RBM8A, RBBP4, RTRAF, ELOF1, GOLGB1, PTPN23, CLASP2, STT3A, HNRNPH2, ABCF3, PREB, TAGLN2, NCAPG, CMPK1, ZC3H15, TMED5, EIF4A1, UPF3B, SUB1, MCM3, RAB32, RAB8B, LCLAT1, DKC1, PDIA4, SYMPK, ADIPOQ, MVK, TNS3, ZNF207, PIR, NUGGC, PABPC1, XRN1, PSMD1, PQBP1, CLUH, SYPL1, SEPTIN11, FABP5, COL6A3, KPRP, CTSH, ADH5, PFDN5, SRSF7, PSMA1, CNN2, RPL13, SERBP1, ACAP2, LUC7L3, PUS1, RDH12, NARS1, KLC2, TCOF1, CNOT12, FOCAD, SORBS3, TUBB6, TRA2A, H2AC21, APOD, AK2, RPL32, HBS1L, PTPRA, MPO, ACTN4, IQGAP2, RPA1, SF1, ARPC5, SERPINH1, RPL27A, COX5B, SRSF3, FBXO30, ASAH1, METAP2, TPR, TRIM29, ABCD3, CEPT1, HDAC2, B2M, EIF3H, U2SURP, LGALS3, OSBPL9, HEXB, DNM1L, DCP2, PRDX5, WDR77, LAMC1, CTSD, TSFM, TCERG1, OSBPL8, ARCN1, DIAPH1, HMGN1, KRT82, LCN2, VPS4B, APPL1, RPLP1, SERPINA12, FAU, LHFPL2, FLG, AAAS, HYOU1, PPFIA1, PLCG1, AARS2, NUDT5, ATP5MF, AP3D1, MCM5, SERPINA1, DHX57, FKBP11, SART3, ATP5PO, SRSF6, KLK7, PARK7, ATP6V1A, MDH2, PELO, GSPT1, ACADVL, ANKHD1, PEG10, ZYX, NUCB2, JUP, SLC75A1, FMR1, ASPRV1, CKAP4, HMOX1, KRT15, AP1M1, IGF2BP1, NIT2, SF3A2, PSMC5, MTAP, SNRPB2, MPDU1, RAB21, SHFL, LSM14A, CYFIP1, RNF214, CNPY2, PMVK, CSTF2, EIF5A, CDK2, ATP5F1C, VPS36, TSLIG3B, PLBD1, LYPLA1, PLEKHA5, DSC3, NIPSNAP1, NUDC, KRT34, ACP3, TUBB8B, TMEM167A, EIF2S2, CALCOCO2, STAM2, PDPR, EIF4G3, PLA2G4E, PSMB5, DHX29, PRMT1, HMGCS1, SMC4, CCT8, TMX2, GSPT2, TARDBP, MACROH2A1, SERPINB12, RCC1, PFKL, LMAN1, TMSB10, IPO4, NAP1L1, PRMT3, EIF3M, ANXA8L1, DNAJA3, GAPVD1, S100A7, IDI1, RPS27, SERPINB7, WARS1, AHSA1, ATP12A, STX7, TPRG1, LORICRIN, CORO1C, ARPC2, TANGO6, MYO18A, PPP2R1A, SRSF2, SNRPD3, TPP1, CASK, RPS29, VPS26A, ARPC3, DNAJC7, SCCPDH, LYZ, EBP, RDH11, DDX6, HNRNPL, HSDL2, FGB, ESD, CCDC158, RFT1, RHOA, ATP2B1, YWHAH, HEPHL1, SERPINB2, SNW1, DUSP14, KRT16, SERPINB5, CEP131, KIF1C, GCN1, UACA, NPC2, SPRR1B, SDR9C7, KRT71, SSR1, RSL1D1, MSI1, PGD, PTPN1, SCGB2A1, TDRD15, ANXA2, ANXA11, PSMD11, PSMB2, TMED2, ACIN1, PSMD6, ARHGEF2, TMPO, TUBB, ALDH1A3, CST6, COPE, KRT80, PRP4K, TOP2A, CWC15, AGO2, ARHGEF1, ELP1, ALDH1A1, ATP6V1E1, NEDD4L, TKT, SEMG1, TMPPE, KPNA2, EIF4ENIF1, VWA8, RCE1, RAD50, KRT75, HAL, WNK1, GART, UQCR10, A1CF, FLG2, NASP, KRT10, HRNR, GORASP2, INF2, PIK3R4, NUP155, TM9SF3, FLNB, DEK, RABGAP1L, ELP3, VPS35, CALML5, UNC45A, MAT2A, RPL24, DHX15, TGM5, RPIA, CACYBP, TOMM34, NEDD4, ALAD, CIAPIN1, EXOC1, CIP2A, THOC2, PNPT1, DCP1B, NUP93, RBM26, ILF2, THRAP3, NFX1, SRSF5, NSUN2, KHDRBS1, KRT13, KRT27, LBR, MT-ND5, PHOX2B, RUVBL1, SF3B1, TMEM109, ARAF, TRIP10, TMEM43, CPSF6, SUMO2, HBA1, LIN28B, SLC16A3, OAS3, LUC7L2, PAWR, CENPE, QPCT, RPL30, UQCRC1, ALDH7A1, CFL1, CCT4, NQO1, ECM1, HNRNPUL1, IL36G, PMM2, RPL27, PTK2, TMED9, KPNA3, ZC3H18, AGFG2, CDA, RPL35, TMED7, PARP9, S100A8, ATP6V0D1, APOB, KPLCE, VDAC2, TLN1, TIMM13, RPLP2, ASNS, LSM1, EIF3B, SLC3A2, PYCR2, STAT1, NDUFA10, ACACA, CENPV, LETM1, STMN1, CORO1B, EIF4H, TRUB1, UPF2, FARSA, CFAP99, AGR2, HELZ2, GTF2I, SRPRB, VIL1, SLC25A5, OTUD4, RPS21, RNH1, CGN, FERMT2, PSMB6, CAT, CSK, PRRC2A, DCTN3, EIF4A2, EML4, AARSD1, CLTA, USP10, PLD3, C8orf33, ITGAV, AKAP13, NPR2, FUBP1, KNG1, NDC1, SMG6, VAC14, API5, SOD2, PCMT1, EIF4E, MLEC, SPRR2F, ABHD10, HDAC6, RARS1, EXOSC10, AP2A1, SUPT16H, HSP90AB1, PCBP2, BPIFB1, VAPB, TYMP, CKM, YWHAB, MDH1, IQGAP1, SFN, TOP3B, CIRBP, PTCD3, H1-3, PSMD3, KIAA1586, RPS6KA3, PDCD10, HNMT, TIA1, ACTR3, HNRNPA3, S100A14, PITPNB, HMGN2, PPP1CA, POTEE, PSMF1, USP14, SCAMP3, TXN, EIF2A, PRSS3, GRK2, BCLAF1, CSTA, AVEN, SUCLA2, TMEM33, EFL1, TMX1, A2ML1, IFT25, HNRNPA1L2, KRT18, PKP2, TES, TOP1, SYAP1, BPIFA1, PAFAH1B2, RAB3GAP1, UCHL1, HLA-DRA, ANP32E, HSP90AA1, MSLN, RPS8, IST1, DERL1, EIF1, RHOC, KRT78, PEBP1, CDC37, KDM2A, SFPQ, SRRM1, STIP1, OAT, TDRD3, FAHD1, HMGA1, KIF5B, STT3B, SULT2B1, TTF2, TPM2, ISL1, ASCC3, POLDIP3, BCAP31, LRRC59, MYH1, PAK2, PABPC1L2A, MANF, TMEM115, TOM1, CPNE1, RPS26, PRR4, C3, BKGD, HACD3, LSM14B, LCN1, SHTN1, GSTP1, ALDH18A1, ELAVL1, COX5A, GRPEL1, APRT, KRT33A, HSPA6, KRT74, RTN4, RPS28, MGST2, ARPC1A, DNAJC13, RALY, RPL4, MCTS1, SLC16A1, RPS27L, FGA, YWHAZ, ACTN2, RPS12, CTPS1, PSMD5, AKR1C1, EIF3A, PLIN2, ZNF598, AK1, SF3B2, USO1, TJP1, DBNL, USP9X, CFAP73, KLHDC8A, CORO1A, SACM1L, BLOC1S2, TRMT10C, RAN, PSMC6, TXNDC5, RAB2A, CELF1, BOLA3, ADSS2, RAB10, RBM4, RBM6, HLA-A, MYH4, PDHB, SPTAN1, AIMP2, CMAS, HSPA5, YTHDF1, PDIA3, S100A16, SEPTIN9, MAOB, IPO7, RAC1, PSMB1, SARS1, KIF5C, CNOT2, YWHAQ, RPS24, NPEPPS, RANGAP1, LTA4H, FUS, SEC24C, ACLY, ZC3H7A, RPS11, RPL38, SMR3B, GPNMB, SRP9, CALML3, MACF1, MTCH2, SNU13, GLG1, ERH, CCDC86, TCN1, YIPF5, G3BP2, HNRNPD, DDX18, PNP, ADISSP, KRT25, HCFC1, NCEH1, PSMD2, ATP5F1A, H1-1, HM13, MGST1, FNDC3A, CSPP1, APEH, FBL, P4HB, NAP1L4, SLC35E1, ENO1, KRT86, PSMC4, KEAP1, SUPV3L1, ANXA4, RPS10, PSMA4, MATR3, ATIC, TRA2B, TRIP4, VKORC1L1, UBE2V1, HNRNPU, AP2B1, FABP1, URB1, SKIC3, NRAP, MAP4, ATP6V0A1, ERLIN2, SLIRP, GARS1, RPL36A, SEH1L, NSDHL, ATXN2L, PRKDC, MT-ND4, EXOC8, GBF1, TXNRD1, COPA, LIN7C, SBSN, TCHH, SLC67A1, HNRNPK, ATAD3A, AHCYL1, RPS17, SAFB, IDH2, POLR2B, PDCD6, A2M, NSF, RNASE7, PPIB, AFG3L2, FASN, AHNAK, DIP2B, CDSN, CNBP, APOA1, XRN2, GNB1, MCM6, LRRC40, YBX1, SUGP2, KPNB1, KIF2C, HSPA9, COASY, NAMPT, PFN1, ATP13A1, NMT1, PARP1, KRT5, COX4I1, ATP6V1H, ALOX12B, GLO1, IDE, DLD, ZC3HAV1, KRT36, TUBB4B, NOP56, DIS3, FKBP8, SPCS3, SNX2, XPOT, ABCF1, PSMD13, KRT33B, ARPC1B, GSDMA, RBBP7, PRPF6, DYNLRB1, FKBP4, PPFIA4, VPS13C, KNDC1, CAST, PRDX1, PSMD14, TMEM106B, ELANE, RAB5C, NDUFA8, KRT7, HDHD5, UBA1, PUM1, MADD, SEC63, ARG2, ASPH, KRT76, ZW10, EIF3L, SLPI, KRT32, TNS1, PCID2, PURB, BSG, EIF5, GRSF1, ALOX15B, ACP7, TPM3, IGLL5, TTLL12, RRP12, DNAJA2, G6PD, AHSG, AP1S1, RAB13, CRMP1, ARG1
Column: pr3c00506_si_003.xlsx-N_RNA_vs_Scr_24H-Gene

Paper: PMC10804885 (part 4 of 5)
